Gene lists read by software from the paper's tables and supplementary files (Rummagene). Names were converted to human gene symbols, whatever the organism studied; row order is not kept.

Genes (7): IL10, GAPDH, IL4, IL18, CD86, HMGB1, MRC1
Column: 12974_2020_Article_1973.nxml--Gene
Caption: Total RNA was isolated from cultured cells or from**1**  PCR primer sequencesHMGB1iNOSIL-4IL-10IL-12IL-18CD86CD206TNFαArginase1Ym1GAPDH

Paper: PMC7547440
